Gene lists read by software from the paper's tables and supplementary files (Rummagene). Names were converted to human gene symbols, whatever the organism studied; row order is not kept.

Genes (9): FANCA, FANCB, FANCC, FANCD2, FANCE, FANCF, FANCI, FANCL, FANCM
Column: v1.xml-Table_4-Gene

Paper: PMC3733544
